Source: Rummagene, which extracts columns of genes from supplementary tables. Genes are given as human symbols even where the study used another organism, and not in the table's order.

Genes (20): BRIP1 BUB1 BUB1B C14orf39 CCND1 CCNQ CDC73 CDH1 CDKN1B CHD7 CHEK2 CHRM3 CLPP COL1A1 COL3A1 COL4A5 COL4A6 COL5A1 COL5A2 COMT
Column: Table_1.XLSX-HPO_genes-Unnamed_3
Caption: pathogenic variants in the sequenced genes were identified. The analyzed genes are listed in **Supplementary material S1**  Click here for additional data file

Genes (20): COX7B CPLX1 CREBBP CTBP1 CTNNB1 CXCR4 CYB5A CYP11A1 CYP11B1 CYP17A1 DACT1 DCAF17 DCC DHCR7 DHH DHX37 DLC1 DUSP6 DYNC2H1 DYNC2I1
Column: Table_1.XLSX-HPO_genes-Unnamed_5
Caption: pathogenic variants in the sequenced genes were identified. The analyzed genes are listed in **Supplementary material S1**  Click here for additional data file

Genes (20): DYNC2I2 EP300 ERAL1 ERCC4 ESCO2 ESR1 FANCA FANCB FANCC FANCD2 FANCE FANCF FANCG FANCI FANCL FANCM FGF10 FGF17 FGF8 FGFR1
Column: Table_1.XLSX-HPO_genes-Unnamed_7
Caption: pathogenic variants in the sequenced genes were identified. The analyzed genes are listed in **Supplementary material S1**  Click here for additional data file

Genes (20): FGFR2 FGFR3 FGFRL1 FH FIGLA FLCN FLI1 FOXF1 FOXL2 FRAS1 FREM2 FSHR GATA3 GLI3 GNB2 GNRH1 GNRHR GP1BB GREB1L GREM1
Column: Table_1.XLSX-HPO_genes-Unnamed_9
Caption: pathogenic variants in the sequenced genes were identified. The analyzed genes are listed in **Supplementary material S1**  Click here for additional data file

Genes (20): GRIP1 HCCS HDAC8 HIRA HNF1B HOXA13 HS6ST1 HYLS1 IFT80 INTU IRF6 ITGA8 JMJD1C KISS1 KISS1R KLLN LARS2 LETM1 LRP2 MAD2L2
Column: Table_1.XLSX-HPO_genes-Unnamed_11
Caption: pathogenic variants in the sequenced genes were identified. The analyzed genes are listed in **Supplementary material S1**  Click here for additional data file

Genes (20): MCC MID1 MINPP1 MKS1 MLH1 MLH3 MNX1 MRPS22 MSH2 MSH3 MSH6 MYRF NAB2 NDP NDUFB11 NIN NIPBL NR5A1 NRAS NSD2
Column: Table_1.XLSX-HPO_genes-Unnamed_13
Caption: pathogenic variants in the sequenced genes were identified. The analyzed genes are listed in **Supplementary material S1**  Click here for additional data file

Genes (20): NSMF NTHL1 NUP107 PALB2 PAX6 PDGFRL PHGDH PIGN PIK3CA PLA2G2A PLG PMS2 POLD1 POLE POLR3H PPP1R12A PPP2R1A PROK2 PROKR2 PSMC3IP
Column: Table_1.XLSX-HPO_genes-Unnamed_15
Caption: pathogenic variants in the sequenced genes were identified. The analyzed genes are listed in **Supplementary material S1**  Click here for additional data file

Genes (20): PTEN PTPN12 PTPRJ RAD21 RAD51 RAD51C RAD54B RARB RBM8A RFWD3 RIPK4 RPS20 RPS6KA3 RREB1 SALL1 SDHB SDHC SDHD SEC23B SEC24C
Column: Table_1.XLSX-HPO_genes-Unnamed_17
Caption: pathogenic variants in the sequenced genes were identified. The analyzed genes are listed in **Supplementary material S1**  Click here for additional data file

Genes (20): SEMA4A SETBP1 SF3B4 SLC6A17 SLX4 SMAD3 SMC1A SMC3 SOHLH1 SOX11 SOX9 SPECC1L SPIDR SPRY4 SRC SRY STAT6 STK11 STRA6 TAC3
Column: Table_1.XLSX-HPO_genes-Unnamed_19
Caption: pathogenic variants in the sequenced genes were identified. The analyzed genes are listed in **Supplementary material S1**  Click here for additional data file

Genes (20): TACR3 TBX1 TBX3 TGFBR1 TGFBR2 THOC6 TLR2 TNXB TOE1 TP53 TP63 UBE2T UFD1 USF3 WDR11 WDR35 WNT4 WNT7A WT1 XRCC2
Column: Table_1.XLSX-HPO_genes-Unnamed_21
Caption: pathogenic variants in the sequenced genes were identified. The analyzed genes are listed in **Supplementary material S1**  Click here for additional data file

Paper: PMC10343430
